Paper: PMC11795593
Source: Rummagene, which extracts columns of genes from supplementary tables. Genes are given as human symbols even where the study used another organism, and not in the table's order.

Column: mmc6.xlsx-Sheet_1-gene_name
Genes (14): GLB1, GLB1L, HEXA, HEXB, SLC33A1, ST3GAL1, ST3GAL2, ST3GAL5, ST6GALNAC3, ST6GALNAC4, ST6GALNAC5, ST6GALNAC6, ST8SIA1, ST8SIA5

Column: mmc7.xlsx-Sheet1-Unnamed_4
Genes (7): AMDHD1, AMPD3, COL1A1, COL6A1, EARS2, PCYT1B, PDLIM3
